Gene lists read by software from the paper's tables and supplementary files (Rummagene). Names were converted to human gene symbols, whatever the organism studied; row order is not kept.

Genes (15): AEN, BECN1, CHD2, CHD8, EML3, ERMP1, FXR1, ID1, IFNL1, IFRD2, KDM6B, PCGF1, PUM2, SIKE1, UBE2F
Column: supp_gr.246678.118_Supplemental_Table_S3.xlsx-Sheet1-Unnamed_1
Caption: Supplemental Material

Paper: PMC6771400
